Paper: PMC4957924
Gene lists read by software from the paper's tables and supplementary files (Rummagene). Names were converted to human gene symbols, whatever the organism studied; row order is not kept.

Column: main.nxml--Source_gene_name
Caption: procedure, the docking solutions of 8 peptides were found to satisfy these criteria (see **Table 1**)  Synthesized peptides and their activities as substrate of PTP1BARHGAP5SKAP1GAB2ACP1ITGB1Src—NOS3
Genes (6): ACP1, ARHGAP5, GAB2, ITGB1, NOS3, SKAP1
